Paper: PMC2753483
Gene lists read by software from the paper's tables and supplementary files (Rummagene). Names were converted to human gene symbols, whatever the organism studied; row order is not kept.

Column: v1.xml-Table_1-Symbol
Genes (31): ACTN3 AGL AK1 ATP2A1 CASQ1 ENO3 GOT1 GPI HADHA LDB3 LDHA MDH2 MYBPC2 MYH1 MYOM1 MYOM2 MYOM3 MYOZ1 NEB PDLIM5 PFKM PGAM2 PGM1 PYGM SRL TNNC2 TNNI2 TNNT1 TNNT3 TRIM72 TTN

Column: v1.xml-Table_2-Symbol
Genes (18): AHNAK ANXA2 C3 CAT COL6A2 COL6A3 FBN1 FLNA GSN HSPA5 LMNA LUM MYH11 MYH3 MYH8 MYH9 SERPINA1 VIM
